Paper: PMC11225550
Gene lists read by software from the paper's tables and supplementary files (Rummagene). Names were converted to human gene symbols, whatever the organism studied; row order is not kept.

Column: fneur-15-1405694.nxml-Table_1-Exposure
Genes (13): CCL13, CD244, CXCL13, FGF19, IL13, IL17A, IL18, IL5, IL6, KITLG, TNF, TNFRSF11B, TNFSF12

Column: fneur-15-1405694.nxml-Table_2-Outcome
Genes (12): CCL13, CCL2, CCL8, CD244, CXCL13, IL17A, IL18, IL5, IL6, TNF, TNFRSF11B, TNFSF12
